Gene lists read by software from the paper's tables and supplementary files (Rummagene). Names were converted to human gene symbols, whatever the organism studied; row order is not kept.

Genes (65): CDC37, SGK3, SMAD1, RPTOR, PTK2, CHUK, FASLG, RAF1, HSP90AA1, BCL2L11, TGFBR2, MDM2, ACVR1C, PCK1, BMPR1A, PITX2, GYS1, PHLPP2, INHBA, G6PC1, RPS6, TGFB1, EIF4E, ROCK1, RBL1, PIK3AP1, CDKN1A, AKT3, CREBBP, TNF, TFDP1, ITGB1, GSK3B, MAPK1, CHRD, ACVR2A, MYC, CSF1, CSF1R, MAP2K1, HJV, INHBB, E2F4, CD19, PIK3R6, PRKCA, SP1, NOS3, GATA1, DDIT4, RGMB, GDF7, YWHAQ, PPP2R3B, LAMC3, SMAD4, TSC2, NODAL, FST, MAGI1, SYK, TLR2, CASP9, MTCP1, BAMBI
Column: mmc2.xlsx-Sheet1-Unnamed_2
Caption: from the amino acid sequence of PPM1H were searched in the RCSB PDB database (**Table S2**)  Table S2. PDB IDs of PI3K/Akt and BMP/TGF-β pathway proteins

Genes (60): PRKAA1, SMURF1, GNB5, HRAS, BCL2, NFKB1, TGIF2, NEO1, MYB, CD79A, NR4A1, EIF4B, PIK3CA, LEFTY1, IRS1, MICOS10-NBL1, PDPK1, SMAD2, CCND1, RHOA, MLST8, TGFBR1, CRTC2, MCL1, BMP2, CUL1, FOXO3, MAPK1, LTBP1, RBX1, PTEN, BMPR2, THEM4, RBL2, CSF3R, JAK1, ID1, DCN, PKN3, IFNG, BRCA1, CDKN1B, AMHR2, RHEB, ITGA11, CREB3, FMOD, GRB2, STK11, CDK2, RXRA, HAMP, PPP2CA, EIF4EBP1, SMAD6, THBS1, CSF3, TSC1, MTOR, ZFYVE9
Column: mmc2.xlsx-Sheet1-Unnamed_4
Caption: from the amino acid sequence of PPM1H were searched in the RCSB PDB database (**Table S2**)  Table S2. PDB IDs of PI3K/Akt and BMP/TGF-β pathway proteins

Genes (36): RBL1, EIF4EBP1, RPS6KB1, MTCP1, BRCA1, STK11, HSP90AA1, RAF1, CUL1, NFKB1, ITGB1, ACVR2A, ROCK1, MDM2, RBX1, FOXO3, PITX2, HRAS, SMAD4, RHEB, TNF, RPS6, BMP2, CSF3R, EIF4B, CD19, PIK3AP1, TGFBR2, HAMP, SMAD1, TSC1, DDIT4, CSF1R, CHUK, IFNG, PRKAA1
Column: mmc3.xlsx-Sheet1-Unnamed_2
Caption: phases was generated, and the top 10 PPM1H docking conformation energies are shown in **Table S3**  Table S3. Docking energy between PPM1H with PI3K/Akt and BMP/TGF-β pathway proteins

Genes (35): MTOR, JAK1, CREBBP, CD79A, BMPR2, HJV, AKT3, MAPK1, CCND1, PIK3CA, CDKN1A, MLST8, EIF4E, SMAD2, CDC37, E2F4, THEM4, CDKN1B, BMPR1A, GSK3B, GRB2, PDPK1, MYC, YWHAQ, BCL2, SP1, THBS1, INHBA, PPP2R3B, ZFYVE9, SMURF1, PTEN, GATA1, CSF1, SYK
Column: mmc3.xlsx-Sheet1-Unnamed_5
Caption: phases was generated, and the top 10 PPM1H docking conformation energies are shown in **Table S3**  Table S3. Docking energy between PPM1H with PI3K/Akt and BMP/TGF-β pathway proteins

Paper: PMC10345229
